Paper: PMC5893848
Source: Rummagene, which extracts columns of genes from supplementary tables. Genes are given as human symbols even where the study used another organism, and not in the table's order.

Column: fnmol-11-00106.nxml--Target_genes
Caption: there is at least one confirmed target gene in humans. For two miRNAs, namely miR-6**3**  List of validated target genes of investigated miRNAs according to Human MicroRNA Disease Database (Lu et al., 2008; Li et al., 2014)ITGB1JAK, CAMTA1MMP14ETS1, NKFB1, CDX2, CCND1IQGAP1ROCK2, EZH2, PIK3CACDK4CDK6, HMGA1ARTMEM106BGCK, MACC1, DNMT3A, KRASERK5RASPTGS2, SERPINE1, BCL2ESR1Notch3METCCND2SMOCCND1IKBKBRAB14YWHAZMDR, ABCB1/BCL2L1KRASIL13ITGB3, CCND1HMGA2, RAS
Genes (18): AR, BCL2L1, CCND1, CCND2, CDK4, ESR1, IKBKB, IL13, IQGAP1, ITGB1, KRAS, MAPK7, MET, MMP14, RAB14, SMO, TMEM106B, YWHAZ
